Paper: PMC11129999
Gene lists read by software from the paper's tables and supplementary files (Rummagene). Names were converted to human gene symbols, whatever the organism studied; row order is not kept.

Column: 432_2024_Article_5761.nxml-Table_1-ID
Genes (66): AKT1, AKT2, ALPL, ATG7, BST1, CD93, CEACAM3, CLEC6A, CPPED1, CREB5, CRISPLD2, CSF3, CSF3R, CTSG, CXCR1, CXCR2, CYBB, CYP4F3, DNASE1, DYSF, ELANE, ENTPD4, F3, FCAR, FCGR3B, FPR1, FPR2, G0S2, HMGB1, HPSE, IL17A, IL1B, IL6, IRAK4, ITGAM, ITGB2, KCNJ15, KCNN3, LILRB2, MAPK1, MAPK3, MGAM, MME, MMP9, MPO, MTOR, PADI4, PDE4B, PIK3CA, PTAFR, RIPK1, RIPK3, S100A12, SELP, SELPLG, SIGLEC14, SIGLEC5, SLC22A4, SLC25A37, TECPR2, TLR2, TLR4, TLR7, TLR8, TNF, TNFRSF10C
